Paper: PMC12642194 (part 3 of 3)
Gene lists read by software from the paper's tables and supplementary files (Rummagene). Names were converted to human gene symbols, whatever the organism studied; row order is not kept.

Column: 12967_2025_7380_MOESM4_ESM.csv--Unnamed_8
Genes (329): TNFAIP3, CTSB, A2M, COL1A1, CD83, POU2AF1, AGR2, IER3, IFI27, RPL35A, CCL5, RPL34, FTL, GSN, IFITM3, CLDN7, LAPTM4A, TCF4, SPCS1, CCDC85B, EPAS1, FBLN1, HLA-DRA, MEF2C, COL4A1, HLA-DMA, RPL18, DCN, S100A4, DNAJB9, PIM2, ANKRD28, RPS29, CD59, RAMP2, TMEM54, SDC1, CD68, RPL39, ATP1B1, LCK, PPDPF, FCGRT, FAU, RPS8, BGN, SERPINA1, RPL9, CLDN5, COL6A1, CD37, SRSF7, RPL7A, CD74, SSR3, SPARC, S100A13, EIF1, ITM2A, C1R, TPM1, HSP90B1, SERPINH1, DUSP5, SARAF, SPCS3, KLF5, RAB25, ESAM, LCN2, CD63, RPS27A, NNMT, RPS25, FKBP2, SERPINF1, HCST, HLA-DQA1, HERPUD1, CD24, EPCAM, TYROBP, TM4SF1, CD93, CRELD2, GPX1, TNFRSF17, CCL3, CST7, RPS23, NAMPT, CTSZ, GZMA, ARHGDIB, SDF2L1, NUPR1, PERP, ELF3, CD14, LUM, RPS15A, HLA-A, TMSB4X, BTG1, NPDC1, SFN, SYTL3, TSC22D3, CLDN3, CLEC14A, CALM1, HSPA8, C1S, PRSS3, RNASE1, GNG7, TPM2, CLDN4, RPS21, FKBP1A, NPC2, VWF, CXCR4, CD52, HOPX, LGALS1, KRT18, CCN1, S100A11, HLA-DRB1, SMIM22, PDIA6, GZMB, COL4A2, C1orf162, EEF1B2, PCBD1, S100A6, B2M, CD3E, COXFA4L3, ZFP36L2, RPL37, CAVIN1, MMP2, TXN, SOD3, RPL30, EEF1A1, ID2, GPX2, CNN3, LTB, CAV1, CCL4, BCAM, RGS1, LGALS3, SSR4, RGCC, RPL41, SRGN, PDIA4, CD38, MS4A1, LAPTM5, RARRES2, IFITM2, EGR1, IL7R, LYZ, HLA-DQB1, S100A9, FKBP11, RPS13, PHGR1, MYDGF, SPOCK2, NKG7, NCOR2, RPL12, CD9, MFAP4, C11orf96, VPREB3, AEBP1, LITAF, EMP1, JSRP1, CALD1, SPTBN1, XCL2, PTPRC, SEC61B, CTSW, RPL19, EGFL7, FCER1G, EVL, TFF3, MDK, MANF, DSTN, GZMH, MGP, PLPP5, ENG, CD69, TSPAN8, S100A10, HLA-C, RPL22, IL32, GSTP1, FCGR2A, SPI1, IL1B, PRSS23, LGALS3BP, PLAUR, LEPROTL1, GLUL, ARHGAP29, HLA-DPB1, BCL2A1, RPL5, PCOLCE, COL1A2, MT-CO2, GNLY, CD247, RPS28, MS4A6A, KLRD1, TIMP1, TRIB1, RAMP3, GRN, ASAH1, KRT19, MT-ND1, RPL32, ERLEC1, PECAM1, CD79A, CD3G, PLVAP, BANK1, CXCL2, PHLDA2, MZB1, SPINT2, GPRC5A, CD7, SAT1, IGFBP7, SERPING1, COL6A2, LMAN1, CEACAM5, COX5B, SELENOM, RPL8, SEC11C, AIF1, S100P, LST1, CD3D, FCRL5, CD2, KRT8, HLA-B, RPL18A, C19orf33, CYBA, HYAL2, XBP1, IGFBP4, SPAG4, CORO1A, COL3A1, SLAMF7, SPARCL1, PSAP, RPSA, HLA-E, VIM, RPS27, TXNDC15, HLA-DPA1, NHERF2, PDLIM1, RPS7, CXCL8, LGALS4, CREM, RPS5, THY1, SOD2, FXYD3, GNG11, CRIP2, STOM, RPL29, SPCS2, RPS3A, COL6A3, CTSS, APP, ITM2C, MFGE8, KLRB1, PRF1, FTH1, DERL3, RPS12, S100A16, JCHAIN, UBE2J1, CST3, MYL9, HSPG2, PRDX4, ADGRL4, MT-CO3, TYMP, TIMP3, RPL11, CD27
